Paper: PMC13728233
Gene lists read by software from the paper's tables and supplementary files (Rummagene). Names were converted to human gene symbols, whatever the organism studied; row order is not kept.

Column: 41538_2026_952_MOESM1_ESM.docx-0-Node_name
Genes (20): ALOX5, BACE1, CDK1, CDK2, CDK5, CYP19A1, ESR2, FABP1, IDO1, KEAP1, MMP3, PIM1, PLA2G4A, PLG, PSEN2, PTGS1, SLC6A3, TERT, TTR, TYR
